Source: Rummagene, which extracts columns of genes from supplementary tables. Genes are given as human symbols even where the study used another organism, and not in the table's order.

Genes (9): F7, F2, F11, F10, F8, F5, ATP5PF, F3, F9
Column: 41598_2024_Article_68466.nxml-Table_5-Selection_index; 41598_2024_Article_68466.nxml-Table_5-Unnamed_3; 41598_2024_Article_68466.nxml-Table_5-Unnamed_5

Paper: PMC11294484
